Source: Rummagene, which extracts columns of genes from supplementary tables. Genes are given as human symbols even where the study used another organism, and not in the table's order.

Genes (17): PPP5C BLNK NRG1 LCP2 EGF CDC37 ERBB2 GRB2 AHSA1 HSP90AA1 SHC1 GRB7 CTNNB1 CD44 FKBP4 ERBIN EGFR
Column: mmc1.docx-5-Nodes

Genes (18): CTNNB1 FKBP4 VCL TBL1X PPP5C LCP2 SOS2 EGF NRG1 STUB1 SHC1 ERBIN HSP90AA1 ERBB2 GRB7 GRB2 EGFR CDC37
Column: mmc1.docx-5-Edges

Paper: PMC11107235
